Gene lists read by software from the paper's tables and supplementary files (Rummagene). Names were converted to human gene symbols, whatever the organism studied; row order is not kept.

Genes (86): ACSL5, ADAMTS2, AIG1, ANPEP, APOL3, AXL, BASP1, BCAM, BEX1, BST2, C1R, C1S, CCDC80, CCL2, CCL5, CCN1, CFI, CLEC3B, COL15A1, COL1A1, COL1A2, COL3A1, COL5A1, COL6A2, COL8A1, COLEC12, CPA4, CPZ, CREB3L1, CXCL12, DCN, DKK1, DKK3, FAM20C, FLNC, FOXC2, FSCN1, GJA1, GNG11, GPRC5C, GREM1, HSPB7, IFI6, IFITM1, IGFBP3, IGFBP4, IGFBP6, IGFBP7, ISG15, ITGA11, ITGA3, KRT17, LGR6, LRRC15, LTBP2, LUM, MICAL2, MMP2, MT1F, MYL9, NRP1, NTN4, OLFML2A, OLFML2B, OLFML3, PDGFB, PDGFRB, PLAAT4, PLXND1, RTN4RL1, S1PR3, SCUBE1, SECTM1, SLC16A3, SPOCK1, SSC5D, SYNPO, TAGLN, TFPI2, TGM2, THY1, TOX2, TRIM22, TSPAN15, VASN, VEGFC
Column: pcbi.1007034.s014.xlsx-Sheet1-M397_Constraint1_Positive_Contributing_genes
Caption: ranked by the constraint-specific contributions from each gene Gij (Fig 2A, S4 Fig and **S2 Table**)  The top 100 genes that contribute positively and negatively to the top3 constraints.(XLSX)  Click here for additional data file

Genes (84): ACAN, ADAM23, ADAMTS16, ADSS1, ANGPTL7, APOD, APOE, ASPA, BCAN, BCAS1, BMF, C1orf198, CADM4, CD36, CHST8, COL11A1, COL16A1, COL9A3, CRYAB, CSRP2, CYBRD1, DCT, DMTN, EPB41L3, ERBB3, FCRLA, FHDC1, FLRT1, FMOD, FOXD3, FOXF2, FOXQ1, GAS7, GPC3, GPM6B, GPNMB, HSPG2, IL17D, IRS2, ITGA2, LGI3, LSAMP, MAL, MAP2, MATN2, MMP15, MPZ, NFATC2, NGFR, NIBAN1, NPTX1, OLFML2A, P2RX7, PCDH1, PCSK2, PDZRN3, PLP1, PPFIBP2, PRELP, PRSS12, PTPRZ1, RASGEF1C, RET, S100A1, S100B, SCRG1, SEMA3B, SFTPC, SGCD, SHC2, SLC35F1, SLITRK6, SORCS1, SORL1, SOX10, ST6GAL1, STXBP6, TMEM171, TMEM47, TRIM58, TSPAN13, UBD, WIPF3, WNT4
Column: pcbi.1007034.s014.xlsx-Sheet1-M397_Constraint2_Negative_Contributing_genes

Genes (60): APOE, BATF2, BCAN, BST2, CA14, CMPK2, CST1, DCT, DHX58, DIPK1C, DLK1, DLL3, EPSTI1, GAPDHS, GMPR, GPR143, HELZ2, HNMT, IFI27, IFI44, IFI44L, IFI6, IFIH1, IFIT1, IFIT2, IFIT3, IFITM1, IRF7, ISG15, MDK, MX1, NCKAP5, OAS1, OAS2, OAS3, OASL, OLFML3, PARP10, PLSCR1, RAB27A, RTP4, SAT1, SEMA6A, SERPINF1, SLC18B1, SLC24A5, SP110, SRGN, STAT1, STK32A, TRANK1, TRIM21, TRIM63, TSPAN10, TUBB4A, TYRP1, UBE2L6, USP18, VEPH1, XAF1
Column: pcbi.1007034.s014.xlsx-Sheet1-M397_Constraint3_Positive_Contributing_genes

Genes (75): A2M, AMOT, ANKRD44, APCDD1, APOC2, ARHGAP31, ATP6V0A4, BHLHE41, BMX, C1QTNF1, COL9A1, CSGALNACT1, DSG2, ENPP2, EPHA3, EPHB3, ETNK1, FGFBP2, FNTB, FREM2, FRMD3, FSTL5, GAL3ST1, GAS1, GJB1, GPR137B, GPR158, GPR37, HMCN1, IGSF11, IL1RAP, ITGA10, ITGAV, ITGB3, ITIH5, ITIH6, KANK1, KIRREL1, KLHL13, LDLRAD3, LSAMP, LUM, MBTPS2, MEGF10, MERTK, MFSD6, MYL9, NID1, NOTCH2, OPN5, PAQR8, PLA1A, RASEF, RASGRP1, RCN2, RELL1, RLBP1, RNF144A, RXRG, SERPINA3, SLC24A5, SLC39A10, SOD3, SORL1, SPTBN1, ST6GAL1, TMEM229B, TMSB4X, TNFRSF19, TPD52L1, TRIM2, TSPAN7, VAT1L, VLDLR, XYLT1
Column: pcbi.1007034.s014.xlsx-Sheet1-M229_Constraint1_Positive_Contributing_genes

Genes (59): ABLIM3, ADAM11, ADAMTS15, AHNAK, ANGPTL7, AQP1, AXL, BEX1, CCN5, CD36, CHRM1, CNN1, CNTN6, COL5A3, CYBRD1, CYRIA, DACT1, DKK3, DMTN, EGFL8, FHDC1, FHOD3, FLRT1, GNG2, H2AC6, HSPG2, ITGA1, JUN, LGI3, LRRC15, MATN2, MGAM, MMP2, NGFR, NRXN2, NTM, OLFML2A, PDGFB, PMEPA1, PMP22, PRNP, PRSS12, RASGEF1C, SEMA3B, SHC2, SLIT3, SLITRK6, SMIM5, SORBS1, SPOCK1, SYNE3, SYNM, THBS1, TMEM132A, TRPM1, TSPAN10, TTYH1, TYRP1, VEPH1
Column: pcbi.1007034.s014.xlsx-Sheet1-M229_Constraint2_Positive_Contributing_genes

Paper: PMC6576794
